Paper: PMC6010900
Gene lists read by software from the paper's tables and supplementary files (Rummagene). Names were converted to human gene symbols, whatever the organism studied; row order is not kept.

Column: JCMM-22-3614.nxml--Antibody
Caption: supplemented with a protease inhibitor (Amyjet Scientific Inc, Wuhan, China). Lysate was centrifuged at **1**  Antibodiesβ‐ActinLHCGRSCARB1STARCYP11A1HSD3B1CYP17A1HSD17B3SF‐1BAXBCL2β‐cateninCyclin D1c‐MycSurvivinLC3‐I/IIBeclin‐1P62P53
Genes (10): LHCGR, STAR, CYP17A1, TP53, CYP11A1, SCARB1, BCL2, BAX, HSD3B1, HSD17B3
